Source: Rummagene, which extracts columns of genes from supplementary tables. Genes are given as human symbols even where the study used another organism, and not in the table's order.

Genes (11): EGF, FGF2, IL10, IL1RN, IL2, IL3, IL4, IL5, IL6, IL7, IL9
Column: v1.xml-Table_1-Cytokine

Paper: PMC3819224
